Paper: PMC5361121
Source: Rummagene, which extracts columns of genes from supplementary tables. Genes are given as human symbols even where the study used another organism, and not in the table's order.

Column: srep45203.nxml--Gene
Caption: controversial results1516171827. Forty-three (43) SNPs in 23 candidate genes were selected in our study (**Table 4**)  Candidate genes and SNPs genotyped in this studyMTHFRLEPRINSIG2PCAFADIPOQGABRA2PAMEPB41L4AEPHA7PKHD1CNR1LEPTOXLINGO2CDKN2A/BPTPRDBDAFBDNFNRXN3FTORPTORMC4RGIPRCOMT
Genes (22): FTO MC4R NRXN3 LEPR GABRA2 EPHA7 MTHFR EPB41L4A KAT2B PAM PTPRD LEP TOX BDNF INSIG2 LINGO2 PKHD1 GIPR COMT ADIPOQ RPTOR CNR1

Column: srep45203.nxml--Gene_1
Genes (13): LEPR TOX CNR1 MTHFR PKHD1 GABRA2 KAT2B ADIPOQ PTPRD INSIG2 BDNF MC4R PAM

Column: srep45203.nxml--Gene_2
Genes (11): TOX COMT EPB41L4A PAPPA PKHD1 LINGO2 KAT2B RPTOR NRXN3 ADIPOQ EPHA7
